Gene lists read by software from the paper's tables and supplementary files (Rummagene). Names were converted to human gene symbols, whatever the organism studied; row order is not kept.

Genes (8): KRAS, LZTR1, RD3, KRT31, PTPN11, SOS1, KRT34, OCA2
Column: fpsyg-09-00203.nxml--Unnamed_0
Caption: reward dependence (RD), persistence (P), and their subscales. The results are presented in Table **2**  Partial correlation between the four main scales; novelty seeking (NS), harm avoidance (HA), reward dependence (RD), persistence (P), and their subscalesNSHARDPNS1NS2NS3NS4HA1HA2HA3HA4RD1RD2RD3

Paper: PMC5835093
